Gene lists read by software from the paper's tables and supplementary files (Rummagene). Names were converted to human gene symbols, whatever the organism studied; row order is not kept.

Genes (12): UBA6 MC1R VPS9D1 FANCA SMTN ZNF276 COX18 OR5K4 MORC2 STAP1 PLA2G3 EHHADH
Column: Table_5.XLSX-Sheet1-Symbol
Caption: selected and validated by Sanger sequencing. The synonymous and primer information were shown in **Supplementary Tables S5**  Click here for additional data file

Genes (32): BCR MIA2 EHHADH OR5K4 SPIRE2 MORC2 CSN3 STAP1 UBA6 SENP8 FANCA CDK10 MC1R ANKRD17 COX18 ODAM PLA2G3 ZNF276 GALNT13 STATH VPS9D1 CABS1 RSPH14 EIF4ENIF1 SPATA2L PIK3IP1 NPY1R OSBP2 MAP3K13 NPY5R SMTN INPP5J
Column: Table_4.XLSX-Sheet1-Symbol
Caption: Of the SNPs present in coding regions, 338 were synonymous and 245 were non-synonymous (**Supplementary Table S4**)  Click here for additional data file

Genes (42): MIA2 SPATA2L SMTN UBA6 OR5K4 PATZ1 ODAM EHHADH NPY1R SPIRE2 GNAZ SELENOM TCF25 INPP5J PIK3IP1 FBXO33 OSBP2 VPS9D1 RAB36 BCR ZNF276 MAP3K13 CDK10 GALNT13 DRG1 ANKRD17 MYO9A EIF4ENIF1 NPY5R PLA2G3 STATH CSN3 MORC2 CABS1 SENP8 COX18 MC1R LIMK2 RNF185 STAP1 FANCA RSPH14
Column: Table_3.XLSX-selected_genes-Symbol
Caption: 70 SNVs in each window. A total of 48 genes harbored in these regions (**Supplementary Table S3**)  Click here for additional data file

Paper: PMC7527633
